Paper: PMC13770772
Gene lists read by software from the paper's tables and supplementary files (Rummagene). Names were converted to human gene symbols, whatever the organism studied; row order is not kept.

Column: DataSheet1.pdf-3-FN1
Genes (18): A2M, ACE, C1QB, CCL2, CD300E, CYP1B1, EPB41L2, FAM20A, MARCKSL1, MKI67, PADI2, PGBD5, PID1, RHOBTB3, SGPP2, SLC7A11, SPON2, TPX2

Column: DataSheet1.pdf-4-EPS8
Genes (39): ASPM, CCNA2, CDCA2, CDCA5, CDK1, CENPU, COL22A1, CXCL16, CXCL8, CYP19A1, DHRS9, FABP4, GLT1D1, ID3, KCNE1, KIF15, KIF20A, MCM10, MMP12, NCAPH, NQO1, PALLD, PDK4, PDPN, PLIN2, PLK1, PLTP, RRM2, S100A8, SCG5, SCIN, SERPINB2, SLC2A5, SMAD6, TK1, TOP2A, TYMS, UBE2C, ZMYND15

Column: DataSheet1.pdf-5-IL1B
Genes (39): ADAMTS15, ANLN, CCL8, CCNB1, CD300LB, CD52, CDC25A, CDT1, CSPG4, DLGAP5, DNASE2B, E2F1, FAM111B, FUCA1, GJB2, HMMR, IQGAP3, KIF14, KIF2C, KIF4A, KIFC1, MELK, MYBL2, NCAPG, ORC1, PIMREG, PLXNA2, PTCRA, PTX3, RNF122, RNF128, SDS, SH3BP4, TICRR, TLN2, TMT1B, TPM2, USP2, ZWINT
